Paper: PMC7477402 (part 3 of 4)
Gene lists read by software from the paper's tables and supplementary files (Rummagene). Names were converted to human gene symbols, whatever the organism studied; row order is not kept.

Column: jcav11p6122s10.xlsx-Positive_correlation_overlap_6-Table_S9_Pearson_CC_of_pasitive_correlation_genes_overlap_to_6_genes
Caption: Supplementary table 9  Click here for additional data file
Genes (1040): SLC25A4 SLC25A28 TECR GNAI1 DDOST FKBP4 MTCH1 ZNF76 PCLO FAM53A CFAP206 COX11 SUCLG1 CLYBL C20orf96 PSMD9 CDON TNS1 ANXA6 PDIA5 CCDC13 MALSU1 RARB CNNM2 ALDH9A1 ZNF775 MACIR FZD8 ATP6V1G2 ECSIT MGAT1 TCTA TTYH2 SLC39A9 STK25 SCML2 NAA60 GHR SLC38A12 PDGFD TMEM14B TCF7L1 ITPR1 MRPS11 PDIA4 SLC25A39 ANKRD46 ATP5PB MAGI2 COLEC11 DHRS7 IDNK RDH11 TRMT9B ADSS1 ATG10 ZNF467 ITGAE GPD1L ZNF438 DNAI7 NUCB1 FBXL17 SURF1 TMED8 MTNAP1 DSTN LRRC2 PPP2R5B ECHS1 SNX11 MVD SH3BP5 TRIM41 SSU72 KATNIP HLF ESAM RIOX2 TMEM164 NFIA RND1 PDHA1 CPT1A GDF9 GMPPA BMP8A TAF11 MT1M MOCS2 TEX2 KATNAL2 LIPT2 SMIM7 DENND6A COMMD8 KCNAB1 HSPA5 IQCH SMARCA2 USP20 SAT2 BAP1 KDR PSPH TUSC1 NDUFA1 EXOC3L2 FCGBP FAM13C LRRFIP2 ACADS ANKEF1 KIAA1614 CRY2 TIMP3 RBBP8NL POLD2 NT5C3B PCCB ALDH2 IFT22 FAM229B CFAP221 PFKM ABCB8 CYB561D2 WASF3 OTOS AHCYL2 CANX SMIM20 C16orf46 DTD2 HTATIP2 TXNL1 CD24 MPLKIP PDE10A BCAT2 TMEM88 TACC2 COQ9 KMT5A ANAPC16 BTNL9 PIERCE1 ECI1 MOCS1 MCCC2 LETM1 SNRNP25 KIF17 LPCAT2 ARMC6 KRT10 TPST2 PTGR2 RAB1A POLR3GL IPO13 RPN1 C2orf42 DHTKD1 TIMM21 PAMR1 ACE PLEKHH1 ACAD10 TMEM253 CTIF KLHDC3 SMTN SNX17 NDUFA6 PRICKLE2 SFXN4 ADIPOR2 AKAP3 GOLGA1 FBXO8 FARS2 AIMP2 CINP DCXR PAFAH2 PRPSAP1 ALKBH4 BLMH SLC2A4RG PDIA3 ZCWPW2 TUSC2 IYD SMIM8 MOAP1 MINDY1 DPCD SPATA33 RCBTB2 ZSCAN1 TMED4 TMEM218 NETO2 SEC61B LDHB SACM1L CORT POLR3F CCDC157 RAP1GAP DYNLRB2 G6PC3 NAA20 COQ7 TMEM50B TNFRSF11B PPIL6 SLC25A20 MLF2 PIK3C2B FBXO16 UQCRH COASY GORASP1 EXOC3L1 FXN SLC39A7 SYP SOCS2 ATPAF2 ZNF814 MRPS7 HK1 MRPS10 ERI3 KCNJ8 ERAL1 TMEM150C CCDC149 SLC4A4 MLEC OSBPL1A FAM81B C15orf61 MRPS31 OGFOD2 KHDRBS2 DPY19L2 FBXO9 ASPRV1 NICN1 ENTREP2 ADGRA3 DIO1 C8orf48 CYC1 BORCS7 TMEM230 TRUB2 NDFIP1 BEX3 PARP8 ANGPTL1 USP16 EBF4 CNPPD1 LRRC70 NPR1 PSMC4 CYTH3 DNAL1 SEC11C ERCC8 DHODH CLN5 NDUFB3 PPP1R13B NAXD GBA2 TRIM58 IL11RA B3GNT9 KLC4 HACL1 NDUFC2 SLC35A4 NMNAT1 ATP5PF NDRG2 SRPRB DNAJC28 METTL1 PRADC1 ANO10 MON1A PHF20L1 FKBP1A PLEKHJ1 TRAPPC6A THRA SHBG SLC18B1 NDUFB6 VTI1B DERL2 NAPA RBM4 SYNM SCARB1 MANF CLPB KCNQ1 SNTA1 MARK3 AUH SNAPC5 RGCC MAGT1 GALNT10 CHCHD10 SYBU SPATA24 ZNF589 RIC8B CIMIP2C MYCT1 RAB17 ARMC7 SPX EIPR1 COX6C FOXRED1 SYNE1 TRAPPC12 CDC14B MKRN2 CAPSL RMDN1 HSDL2 DUSP22 ZNF346 IFTAP ACSS1 TMEM175 PRUNE1 MICOS10 C18orf32 RTN3 PDE8A SPR MT1E ROBO4 MTFR1L LIFR CALCOCO2 ABCB6 HSBP1 SLC25A23 TRPC6 FAM167A FAM234B SUOX KCTD8 ATP1A1 AK8 RASGRP3 KLHDC9 NDUFV2 BBS4 FLT4 MT1X CAVIN2 APOM NGRN UNG RNASET2 OGDH POLR3K FBXL2 PKIG TCEANC NECAB3 FGF11 SEC62 THTPA TM4SF18 GRB14 IQGAP2 PRPSAP2 PARK7 VLDLR BLOC1S3 NUS1 C6orf136 SULT1A2 PRTG FLYWCH2 DIO2 ATP6V0D1 BBIP1 UQCC6 PDE8B RILP POLDIP2 ABHD10 ZHX3 ACVRL1 CARS1 RIDA ST7 VDAC3 COMMD7 FLT1 MBLAC1 NUMB DUOX1 SMIM19 DGLUCY LRP2 MGST2 ACBD5 ARL4D NDUFA8 KY DIS3L EOLA1 FBXO15 SLC5A8 PRKG1 DRC3 BOLA3 NALF2 STK40 GALT ZNF763 WFS1 LIPG SLC16A2 PRXL2A NUDT6 LMAN2L ISM1 LRRC27 SNRPN CFAP53 RPS6KL1 BCL2 MLLT3 MARVELD2 ADCY9 ZNF219 PIK3R3 PRKCQ C11orf65 TOR2A ADAMTS5 HES1 UST NSMCE3 MAPK10 TXN2 C6orf89 AACS GFOD2 IFT20 HINT2 ZC3H3 EMC8 CFAP96 ZNF652 LRTOMT COX16 METTL23 SPCS2 LEKR1 HSP90B1 MTIF3 GRIN2C CISD3 POMGNT2 IRS1 NFS1 ALDH1A1 SLC35D2 CDC25A ECI2 SYPL2 TLE1 ZNF684 GOT2 ETFDH ERO1B TFCP2L1 HSD17B8 TUFM IVD NRL CETN2 GCDH MAPRE2 ENSA MAPKAP1 KCNE3 SLC26A9 GSTM4 DNAH7 C3orf18 PAX8 KPTN ADH5 SORBS2 MTARC1 BNIP1 P4HB NHLRC1 PHKB LIX1L LGMN COQ6 MPDU1 AGL TRIP4 TOMM5 ACSF2 NUBPL RILPL1 FAM241A EMD LSM10 AIFM1 UBE2G2 PTRHD1 COPZ1 CABIN1 HERPUD1 PPM1H ANK3 DHX29 SLC2A8 BCDIN3D POLI PTGR3 LYRM9 TMEM198 KSR1 PREB PPIL1 UCHL3 RTN4IP1 CDH16 TMEM37 VCF2 ITM2A ALG14 NPRL2 CPQ AP5S1 MT1G CXXC4 CFL2 CYP27B1 AK2 PDE7B DNAAF11 PPIB KCNIP3 PRDM11 SAMD13 FBXL5 MPI MRPS28 LAMTOR1 RABL3 MKKS TMCO4 MAPRE3 ARHGAP22 TMEM220 ATAD3C OS9 HAUS7 CTH SIRT4 DHRS4 MPPE1 SPG7 CHKA GIMAP8 SDHAF3 GGTLC1 CALR FOXO1 KIT NDUFV3 ELMO1 CCNC HYOU1 NDUFA5 TMEM11 DUSP15 BCAP29 NAIF1 WDR72 TSR2 TMEM80 JMJD8 SGK1 PNKD LDHD FBF1 LMF1 GEMIN8 HSD17B4 SNX4 IPCEF1 CLMN TSFM TMEM232 SDHD TSPAN7 PRDM16 RAVER2 SLC7A6 EML1 ATP5MJ PDCD6 CISD2 TMEM161A POR ALKBH5 DNAJC19 TBC1D13 PRKN TCEAL2 GNG7 ACAD8 IL17RC RCAN2 PRPS1 FZD4 GATD3 MCUR1 SLC25A38 LMNTD2 ISOC2 DNAJC30 GPR137 HIVEP3 SLC39A11 ESRRG SLC39A14 KDM4B C11orf71 HEBP1 OR2W3 ZMYND12 CGNL1 DRC2 RANBP10 VEGFA CDIP1 FAAH DNAJC25 QRICH2 NFYC EMCN GPER1 TIMMDC1 VEGFB CCDC87 COX8A MPP2 KIF9 PNPO C22orf39 PPFIA3 STMN3 CAMKMT MKS1 GTF3C1 MRS2 IMPA2 IFT43 TCFL5 MMP15 PPP3CC SLC2A4 CFAP68 STARD13 SDF2L1 ETFRF1 PRKACB ZNF32 TBC1D8 DTWD1 SH3BGR NME4 ARL16 OCIAD1 LDB2 TIMM22 MCF2L SPTBN1 ARSG PPIC MRPS22 PRKCE PINX1 BDH1 TM2D2 SCO1 RWDD4 ENTREP1 PRRG2 ASL SDSL COX6A1 OXSM NAP1L2 MRPS26 PLVAP QDPR TPMT SPATA17 SWI5 PGF MTARC2 PTDSS2 PLEKHB1 PIH1D2 GPS1 MYT1 HDHD2 ABTB3 MAP6 RGS6 SELENBP1 DNAJC3 ACSL1 MAP1LC3A IFT88 CFAP43 LYRM7 LCLAT1 ATP5MC1 B3GALNT2 GIN1 GALNT17 COQ4 KLF15 MID1 MRPS33 DUSP19 VPS4A CDH5 DNALI1 UBB ACOX2 MDP1 ANKRD54 EMC3 XPA CYB561 TRMO LTO1 RBP7 GCSH COPZ2 ARFIP2 SLC25A45 POP5 DNAJB11 LCA5L PDRG1 EML6 ANAPC15 AP4S1 BFSP1 INPPL1 TMEM129 HID1 TMEM201 NCAM1 MACO1 DCTN3 OSCP1 PEBP1 IFT46 DNAJC5 TMEM242 SYVN1 STMP1 COX20 TMEM115 PRR15L MDH1B SNPH CRAT CRADD ERP44 COQ5 VIPR1 KCTD2 MYOM2 MORN2 MTMR4 UQCR10 DEPTOR NUDT16 SETMAR PEF1 MAPDA PYCR3 IGSF22 MPPED2 APOO DCLK2 KIF22 NME5 GPR155 ZFP3 SHANK2 ELP6 RSPH1 VPS16 RALGPS1 SLC35B1 C8orf33 SWSAP1 NUCB2 MCRIP2 PCBD2 SCPEP1 MPC1 ATP6V0E2 ALG12 NDUFS3 MT1F DHRS7B OAZ2 AQP4 HMGN5 LMOD1 TMEM135 PLCD4 MATN2 IFT25 C1orf56 ADGRV1 ID4 IP6K3 CDADC1 TOM1L2 PGP SMDT1 EBAG9 GLT8D1 NRSN2 PPARGC1A HACL2 HDHD3 GON7 TUBA8 FAHD2A ARHGEF9 TEX264 UQCC1 SEPHS1 IFT140 RPP25L HMGCR ANAPC13 SELENOK BMP8B GABRB3 SLC35G1 SLC20A2 CKB SLC33A2 CCDC110 SPA17 ISCA1 HYKK NDUFA12 TKFC KLHDC8B PLEK2 WWOX ETFBKMT TMEM38B TMT1A SLC15A2 ARHGAP24 TP53INP2 HMGCL ACACB LRRC45 SGTA ATP6V1H MDH2 ASRGL1 ELAC1 SLC25A33 SUSD5 CRELD2 SPEF1 DZANK1 NELFCD STOML1 TMX2 TMEM47 NAGLU MSRB2 YIPF1 SLC25A42 TLN2 TMEM109 NDUFB2 CORO2B IQSEC2 CEBPA PPM1L UBE2D4 FAXDC2 TMEM143 GNA14 CETP MISO1 HSD17B10 MRPL34 PRMT3 FAM50B AFG3L2 LIMCH1 CYB5D2 UBE2O HMGCS1 TEX261 TMEM205 CPT2 ATP2C2 DUS1L JAZF1 CUX1 DRC8 LYSET THAP11 GPAM TMEM267 C2CD2 MTURN NUDT9 PNPLA4 POP4 RIBC1 MCRS1 FAM3A NT5M TEAD4 PDIA6 CRELD1 ZSCAN5A MYCBP ACSF3 CHST14 TMCO1 BAD MROH8 GATM TBC1D4 COX10 LGI3 SMIM11 FBXO36 MMAB SLC26A4 INPP5A TRMT10A ATP5PD SIRT5 FDX1 SLCO2A1 THNSL1 ABCF3 RBPMS2 IDH3B SQLE AKT1S1 SETD3 GARNL3 VAV3 MIOX SPARCL1 C16orf86 TBCE CRABP1 TIMM17B PEX11A PEX11G RUSC2 KBTBD11 B9D1 XTBD1 THEM6 NAP1L5 ANKRD24 C11orf52 SOD3 GLRX5 C16orf89 PEAR1 SCGB2A1 HDDC3 PXMP4 SYTL3 CDNF SPATA20 B4GALT7 P3H4 WBP1L C4orf33 INPP5J EIF2B2 GZF1 CYB5D1 ATP5F1C TG NRIP2 ATP5F1A LIAT1 EEF1AKMT3 SPHK2 MAZ MRM3 ARHGEF28 DUS2 ALG1 DLG2 TPST1

Column: jcav11p6122s11.xlsx-Pearson_CC-user_list1
Caption: Supplementary table 10  Click here for additional data file
Genes (765): DAPK2 ACOT9 CYBC1 PTK2B C1orf54 SGMS2 RELT DUSP4 SGMS1 C12orf76 NELL2 DSC2 DEGS1 FBXO2 CLEC5A ECE1 CLU CSTB GLS2 PI4K2A FAM20A NLGN2 CDC42EP1 PKP4 INF2 TPO CKS1B QSOX1 IRAK2 DTX4 PDZK1IP1 CYP1B1 C2orf81 EMP2 FUOM RPL7A PLRG1 VWA5A NRP2 OCIAD2 TGFB1I1 TMSB10 MFGE8 SLC27A6 CAPG VASP ST6GALNAC5 GBP2 PALM3 ICAM4 MTMR11 PLAAT3 ANG GPR161 LEMD1 TNFRSF1B MAP3K6 ANXA3 TMEM41A BBLN TMEM79 TIMM29 ZNF100 PAPLN TICAM1 CD40 SYTL1 STAC DONSON LGALS3 R3HDM4 CELF4 RNF183 HROB IQGAP1 FRMD5 TMEM117 SPTBN2 MDFIC MYL12A PLEKHA4 TAF1D CDCA4 TSC22D1 APOL1 MRC2 ANXA1 PARP9 PDK3 LZTS2 ELF4 CNN3 ADORA1 SH3GL1 COL8A2 ZFP69B HACD1 CLEC2B SSH3 MAP3K5 AMOT CDH3 PRSS22 CCNI2 TMT1B MAP4 CLIC1 SLC25A37 SLC35F2 FAM43A PKP2 GSN PSTPIP2 P2RY6 RHOG HEY2 KCNN4 GPR153 ATIC DCSTAMP PLEKHA6 ITGB8 SYNGR2 SPHK1 FN1 CLEC2D SOWAHB SUSD3 UPP1 LYST FAXC CFH KIAA1217 MAP1S ITGB4 TNFRSF1A FLNA RBBP8 MCM5 SHROOM4 PAFAH1B3 MYL12B DUSP6 ZMYND15 P3H3 EVPL PHYHIP SIPA1L2 SULT2B1 RELB RNASE4 ZSWIM4 INPP4A ME3 SHF RAB32 SH3BP1 EHBP1 CD58 ETV4 BEAN1 SLC6A12 RUNX1 CD276 TUBA1A ABTB1 FARP1 NXN AXL IFIT5 FHL3 DOCK9 HCFC1R1 IFNGR1 GALE CYP2S1 S100A16 BAIAP3 ADK LAMB3 EPHB3 SULF2 COL8A1 MED15 FAM111B NR2C2AP GOLT1A BACH2 RABGGTA AMIGO2 ENDOD1 PROS1 LPCAT4 RMI2 ITPKC EPHX3 RPS20 SDK1 TMC8 BLOC1S4 SIPA1 ICAM5 CXCL17 SLC6A6 THEMIS2 ARRDC2 SIPA1L1 NPTXR MICAL2 PTP4A3 PIP5KL1 SCARA3 SNX8 PDE5A NRCAM SLC15A4 IER5L LLGL1 MAST3 CBX3 TFAP2C LRP4 HYAL2 TCF7 PAQR6 ZNRF2 NOX4 TMCC3 BNC1 RND3 PELI1 STK38 RRP9 ATP6V1B2 ALOX5 FMNL1 KLK7 DVL1 LTBP3 CLDN4 MSMO1 PNPLA6 SYT12 CCNA1 B4GALT5 FAM89B CDCP1 ACOT7 PDLIM7 TIPARP PSD3 AHNAK2 PDE9A ZDHHC16 OGFRL1 KCP VASN RASA1 PLCD1 CCSAP DOK7 IRF5 KLF12 MTUS1 PARP14 DHDH RASGRF1 ABR RAP2B MUC1 CBFB DOK4 SCN1B RAB11FIP1 SOX4 HPN KCTD17 EVA1A TRIM14 IGFBP6 SMIM29 TEC HLA-B GOLGA7B AGAP3 MXRA8 RTKN STAM APOL2 PKM ARPC5L PCED1B EPHA10 HMGA2 DUSP23 PPP1R18 TRABD2A ARHGAP23 LSR PPP1R13L GJB3 TSPO TGIF1 PRR15 PLEKHG5 OPTN PRICKLE1 HMCES ZNF217 PLP2 OSMR SPINT1 C17orf107 NIBAN2 TMPRSS6 THOC5 EHD2 SAMD4A STBD1 SEL1L3 NFKB2 WNT10A IGSF9 ANKLE2 MCTP2 SP110 FLII FAS TOMM34 ISYNA1 SINHCAF GPX4 PHF19 ARHGAP10 IL36RN KLF8 RUNX2 RIN1 CAMK2N1 HNMT PLEKHG4 PLAUR PTPRU TWF2 ZYX C19orf33 RPL39L SLC2A13 RPS4X CNIH4 GGCT MGAT3 IGF2BP2 UBE2E2 GPRC5B CLIP3 POLD1 TUBB3 B3GNT3 PLEKHN1 AKIRIN2 SLC22A4 ARF6 HCN4 DBNDD1 FOXQ1 EPHA2 SMIM3 KLF16 CLDN10 ARSJ RTN2 JPT1 ANKRD13D RUBCN CALM2 ALOX15B SCEL RNF144A LDLR DCAF15 ACVR1 RRAS SLC17A9 ST8SIA4 MCUB SSBP4 CD59 STING1 ARHGEF2 TAX1BP3 PLK3 ANXA4 ANKS6 S100A11 NUDT1 CXCL16 RPL12 RYR1 TUBA4A PABPC1 SYNGR3 PHLDA2 NFE2L3 SH2D3A TMEM43 LAD1 ERBB3 LIPH PNPLA2 SAMD1 CDC42EP5 TNFRSF21 CARD11 STRA6 SFI1 MBOAT2 DUSP5 PTPRF ATP10A RXRG SRGAP2 BID CTSA CLEC16A DDB2 FXYD5 LAGE3 DPP4 GRHL3 CTSS NPC2 SBNO2 ZNF581 CHEK2 CDC42BPG MET BBC3 GDF15 IL4R CENPH EPS8 CTTN LPAR5 SYN1 DNMT1 IFI16 CATSPER1 MFSD2B TMPRSS4 PLXNB2 PLXDC2 TMEM184A CEP170B TEAD3 SFXN3 TPD52L1 CREB5 SDC4 LGALS1 ELF3 PAPSS1 RPS2 S100A5 STMN1 B2M PON2 MRPL14 PLK4 EEF1B2 TPT1 MACC1 RTN4R PRPS2 MAP7D1 PALM ACSL5 ABTB2 KRT19 NABP1 PC SERTAD2 RPL14 ITGA3 JAK3 ANXA11 ALOX5AP ETHE1 HMGA1 JPH1 PLIN2 TRIM47 TACSTD2 ST14 LYN EPHA4 TUSC3 CCND3 DBNDD2 FSTL3 PLSCR3 CLTA SH3BP2 REEP2 ARL6IP5 RARA TRIM59 QPCT HPSE PLAG1 RAI2 FCHO1 EDEM1 CORO1C NTAN1 ARAP1 NRIP1 TMC6 STRADB SYNPO TOP6BL MDK ELK1 EBI3 OSGEP AHR AKNA EVA1C UBE2I SH3BGRL3 ALDH3B1 MSN NBL1 YWHAH RTL4 MFAP2 SP100 KNTC1 RPS9 SNAP25 NECTIN4 NFKBIE RASD2 LY6E DCUN1D3 PERM1 RHBDF1 CSNK1E SLC34A2 SPECC1 MYH14 BHLHE40 IL23A CDT1 HLA-C RCC2 PSMB8 C1orf116 KCNS3 BRME1 TOR4A EHBP1L1 CAVIN1 POU2F3 TNFRSF10A BMP1 RARG PIAS3 BASP1 RNF149 MLXIPL MPZL2 WTIP EMILIN2 RBM17 TMEM98 INSL3 DST MYH10 SPATS2L BCAS4 VAT1 DRAM1 NGEF SHFL MEX3D SLC1A5 SHC3 GRB7 MAPKAPK3 TCIRG1 MAD2L2 SLC25A19 CENPW CFB FAM20C RPS8 TDRD10 CTSH FAM110A TGFBR1 GABRB2 GBP3 CSGALNACT2 KANK2 ACTN4 PERP ERI1 ADCY7 PARP4 CCDC88C ST3GAL5 CYP21A2 LACC1 SDC3 CTF1 TGFA APLP2 CD151 CHAF1B HPGDS S100A10 CCM2 IL1RAP CDC25B FAM178B HRH1 LMNA EMP3 MVP KLK10 RAD23B RPL36 PLPP2 KRT80 SNX30 RDH5 MTCL3 TTL BTG3 LASP1 TNFRSF12A PHLDA3 PROSER2 PRKD2 TBC1D2 ANXA2 EPOP DHRS3 EPPK1 CKLF ESPN PHLDB2 HLA-A RIPK2 PPP1R1B FBN3 FIRRM ITGA2 RASGEF1B SERPINA1 CDC42EP3 S1PR2 NBEAL2 CD164L2 SH2D4A CNTNAP1 SYNDIG1L RABGGTB IL17RD MEDAG MYO1D PLS3 PABPC4 FIGNL1 ETNK2 TRIP10 CTSC RASSF5 KCNQ3 PHF13 NPC1 CYSRT1 GATAD2A MICALL2 PTPRE KRT15 TUBB6 RAB34 INAVA ZFYVE19 LENG9 FAM111A LCMT1 FADS3 CMTM3 NOD1 PDLIM4 MST1R PAM CC2D1B BATF3 TNFRSF10B PEA15 BCL2L1 RPLP1 ACTN1 MAP2 SERPINB8 C15orf62 RSPO4 MGAT4B MAMLD1 DLGAP4 ZFP36L1 CFI ASAP2 TGM2 STK17B FYN INHBB VARS1 GALNT7 LRG1 FGF2 PCDHAC2 ATP1B3 CORO2A SNAPC2 UNC93B1 PRSS23 MROH6 CTXN1 IFNAR2 C3 TAGLN2 BMAL1 FANCD2 VAMP8 UNC5CL RAB27A GFUS TGM1 TIMP1 DOCK11 TMEM92 PLCD3 PPL YBX3 C1orf216 NAB2 MEX3C STAT5A CLDN7 CLDN1 BAIAP2 CD47 SYTL5 SEMA4C PLXNA3 SLC17A5 IDS S100A6 ICAM1 MBOAT1

Column: jcav11p6122s11.xlsx-Pearson_CC-user_list2
Caption: Supplementary table 10  Click here for additional data file
Genes (774): ZNF217 SIPA1 TMEM41A ARF6 B4GALT5 CD151 SYNDIG1L TIPARP KANK2 TMC8 RHOG BHLHE40 TCF7 CMTM3 SCNN1A SYT12 CENPW CD40 STAM BMAL1 NFE2L3 PLRG1 CLEC16A CXCL16 RRAS TSC22D1 CDC42BPG HCN4 IGFBP6 NECTIN4 DCUN1D3 HNMT MAP4 HPN FAS PRICKLE1 KCP TMC6 TBC1D2 EBI3 SOX4 DTX4 ITPRIPL2 CATSPER1 TPT1 CALCOCO1 SBNO2 PSD3 RPL32 SMIM29 MAST3 IGF2BP2 MYL12A SGMS1 RPS4X SYNPO CYBC1 ADK PABPC1 IRF5 JAK3 CCNI2 TUBB6 DVL1 CTF1 INAVA TOR4A MAP3K5 B2M PAM C2orf81 SCN1B ITGA2 NIBAN2 SOWAHB MST1R UNC93B1 ZNF622 S100A10 SGMS2 RIN1 EHBP1L1 CDCA4 PTPRF C3 MAD2L2 SLC1A5 MICALL2 ARSJ PAPLN RAD23B INSL3 MICAL2 TCIRG1 ABTB2 RPL26 LPCAT4 FLNA HACD1 MIEF2 CCDC148 HPSE BMP1 TAX1BP3 ELF4 PEA15 RPS20 RNF183 RUBCN KLF12 LTBP2 PLXDC2 ABR DSC2 BTG3 TMPRSS4 RELT RTN2 PHF13 CTXN1 RASD2 DOK4 NABP1 NOD1 SLC6A12 CAVIN1 ADORA1 DUSP5 KCTD17 TGFBR1 SCRN1 AKNA TMCC3 SIPA1L2 OPTN WNT10A FMNL1 PHF19 ERI1 CLEC5A PNPLA6 NOX4 ECE1 MFGE8 PNPLA2 ALOX15B RASGEF1B PHLDA3 CD276 FAM111A C1orf116 PARP4 SYNGR2 SPTBN2 TGFB1I1 ACOT7 GPR153 MDK CLEC2B SEL1L3 DOCK11 EPS8 TOMM34 YBX3 ACOT9 SEC14L2 NPC2 MVP PSTPIP2 STAT6 SLC35F2 HCFC1R1 ANKLE2 PABPC4 POLD1 EMP3 TDRD10 EMILIN2 THEMIS2 MYH14 PERM1 SHF COL8A2 MEDAG FAM20A MAP2 S100A1 CTTN GALNT7 RARG EPHA4 SYNGR3 SAMD4A PLAG1 MSMO1 LENG9 ST6GALNAC5 CHAF1B CD55 IL36RN PDK3 CFI BRME1 MACC1 LIPH LEMD1 PPP1R1B RASSF5 GTF2IRD1 RAB11FIP1 ACTN4 RBBP8 NFKB2 PC PARP14 ST8SIA4 UPP1 PLK3 RYR1 TRABD2A PPT1 GOLGA7B FN1 DCAF15 SLC25A37 DONSON RTL4 BNC1 LGALS3 RPL28 FAM178B PKP2 SP110 VASN ZNF581 ATP6V1B2 FXYD5 GDF15 PAFAH1B3 R3HDM4 PARP9 RASA1 FAM89B ZSWIM4 RAB27A TRMT1 RCC2 PI4K2A POU2F3 SH3BP2 PTPRE RPL7A FAM43A ARHGEF2 FANCE SFXN3 ARAP1 GFUS PSMB8 PDLIM7 RXRG CYSLTR2 SH2D3A CTSC CAMK2N1 ESPN DCSTAMP NUDT1 RAP2B SIPA1L1 HRH1 PLXNB1 NFKBIE MBOAT2 S100A6 ZYX SLC27A6 FBXO41 BID SLC2A13 MAPKAPK3 FIGNL1 PLEKHG4 STK38 TMEM98 DPP4 QPCT VAMP8 AKIRIN2 CLEC2D DDB2 FCHSD1 CHEK2 MED15 CSGALNACT2 SYTL1 RPS2 KLHL2 KCNQ3 IFNAR2 ANKS6 SH3GL1 ATP1B3 PRRG1 CLDN7 IFIT5 ZFP69B DLGAP4 ANXA2 WTIP ALDH3B1 FRMD5 ANXA3 ISYNA1 MPZL2 AGAP3 MGAT4B IMPDH2 EPOP SH3BGRL3 FADS3 RPLP1 EDEM1 CORO2A SINHCAF C15orf62 CNN3 SNX22 STXBP2 CC2D1B TMEM184A AMIGO2 REEP2 RHBDF1 NPM1 RABGGTB CORO1C PLEKHF1 BACH2 PRSS23 ANXA11 WDR54 MACF1 BASP1 FAM20C DST HGD ADCY7 PELI1 MYO1D MEX3D BCL2L1 HLA-C MAMLD1 OSCAR TICAM1 ARMCX3 LGALS1 ABTB1 VWA5A SLC17A5 CTNNAL1 SPINT1 HLA-A SLC15A4 ETV4 CLIC1 BBLN BAIAP2 SH2D4A PROS1 TMEM43 IL23A CFB TFAP2C BBC3 PKP4 MCUB RPL39L TRIP10 CDC42EP1 SNX30 TMEM117 OSGEP JPT1 DNMT1 SERTAD2 KRT80 SHC3 SPECC1 RPS9 PLEKHG5 CDC42EP3 SH3GLB2 VARS1 S1PR2 ACVR1 MCM5 EPHB3 ARRDC2 CD164L2 CEP170B PCED1B CYP21A2 CD58 ANG GPX4 ITGA3 PKM SERPINA1 CENPH TGM2 ZMYND15 EMP2 MFSD2B TMPRSS6 PHLDB2 LSR SRGAP2 LDLR THOC5 NPC1 RAI2 KNTC1 ANKH RABGGTA RPS3 MAD1L1 EHD2 TUBB3 CLDN3 B3GNT3 CDC42EP5 MAP3K6 CLIP3 CLU TNFRSF21 GATAD2A GLS2 PDE5A ALOX5AP AXL GOLT1A STING1 CYP1B1 RDH5 AHR HLA-B PCDHAC2 CAPG SH3BP1 TMEM79 TRIM47 DUSP6 SLC8B1 IL4R OSMR TMEM92 VASP ICAM5 PLXNC1 ITGB8 TUBA4A RTKN FLII CD47 CDCP1 GPRC5B S100A16 LPAR5 KLF16 EPHX3 SMIM3 ETNK2 MIF4GD OCIAD2 MRPL14 ACSL5 SSH3 CLTA PPL ICAM1 FCHO1 RSPO4 WBP2 CFH ICAM4 SHFL EPHA2 SDC4 LLGL1 PTK2B IL1RAP TGIF1 SPOCK2 CTSA MET RND3 CSTB HGS ZNRF2 DUSP23 GABRB2 IL17RD SCARA3 CCDC88C ARHGAP10 RRP9 PLSCR3 TRIM59 INPP4A MBOAT1 IRAK2 NLGN2 INF2 ATIC STBD1 PRPS2 MAP7D1 RNASE4 PLS3 EVA1A TTL LRG1 FYN PTPRU SAMD1 LZTS2 EPHA10 GPR161 LASP1 PLAUR SYN1 PLXNB2 SLC22A4 IFI16 NBEAL2 CDK7 ZFYVE19 SYTL5 SFI1 PNPLA5 KLF8 MGAT3 LAD1 PLPP2 CLDN1 LCMT1 PRKD2 RPL14 DAPK2 DIAPH1 BATF3 ZNF431 LAMB3 IDS MXRA8 ALOX5 STRADB ARHGAP44 PDLIM4 CREB5 SDC3 CITED4 PHETA2 MTCL3 MROH6 PLEKHN1 SEMA4C RPS8 TNFRSF10A NTAN1 ERBB3 MFAP2 RAB32 STRA6 PPP1R13L LTBP3 DBNDD2 PRSS22 VAT1 MTMR11 CCM2 S100A11 NR2C2AP FOXQ1 MYL12B CXCL17 BCAS4 UBXN1 STAC TNFRSF12A KCNN4 MEX3C ASAP2 RNF144A CDH3 SHROOM4 DOK7 TMSB10 FHOD1 HPGDS RAMP1 SP100 PALM3 NRIP1 HMGA2 TPD52L1 PERP CELF4 GJB4 TNFRSF10B NRP2 INHBB SNAPC2 PAQR6 RIPK2 STK17B MLXIPL GRB7 UNC5CL EEF1B2 TUBA1A ME3 PLCD3 PLXNA3 S100A5 TIMM29 ELF3 CCSAP SERPINB8 BEAN1 SLC6A6 P3H3 CDSN GBP3 SLC34A2 IGSF9 PDE9A CTSH IL1RN PRR15 CYSRT1 TAGLN2 CCND3 TNFRSF1A DHDH RPL12 JPH1 PLAAT3 GALE TACSTD2 PIAS3 RASGRF1 NAB2 TGFA FSTL3 FNDC11 FAM110A PLEKHA6 ZFP36L1 LYST MSN HROB BAIAP3 PON2 TRIM14 CLDN4 TOP6BL CDC25B DHRS3 RCC1 ITGB4 UBE2I APOL1 SDK1 ARHGAP23 ETHE1 TGM1 MUC1 ELK1 CLDN10 SNAP25 KRT15 SPATS2L SCEL RAB34 IQGAP1 SPHK1 KRT19 MDFIC CNTNAP1 TIMP1 SULF2 CCNA1 IER5L MAP1S GBP2 NGEF NBL1 KCTD13 PIP5KL1 FUOM C17orf107 SLC17A9 NPTXR PALM ZNF100 ANKRD13D TAF1D STAT5A GRHL3 PHLDA2 EVA1C ENDOD1 P2RY6 DOCK9 GJB3 CYP2S1 COL8A1 UBE2E2 AMOT ACTN1 QSOX1 TRNAU1AP MRC2 RELB PROSER2 FHL3 RPL36 RNF149 PLP2 ST14 GGCT MYH10 ANXA1 C19orf33 RACK1 CBFB LY6E FBXO2 DEF8 DRAM1 LYN CST6 KLK7 NT5E FAXC RMI2 MCTP2 HMGA1 GSN PAPSS1 KLK10 TMT1B CKLF CARD11 N4BP3 SNX8 RUNX1 PHYHIP NRCAM CBX3 PLEKHA4 C12orf76 HEY2 FGF2 MYO1G AHNAK2 EPPK1 APOL2 IGBP1 TUSC3 NXN

Column: jcav11p6122s11.xlsx-Pearson_CC-user_list3
Caption: Supplementary table 10  Click here for additional data file
Genes (727): ISYNA1 RABGGTA ALOX15B CLEC16A IFIT3 DUSP23 SCRIB KLK7 MGAT3 QSOX1 CAPG SOX4 PROS1 CFB FAM43A CCM2 SULT2B1 FAM111A AKIRIN2 RUNX2 FHL1 CREB5 MED15 COL8A1 MAD2L2 SYNGR3 ABTB1 OCIAD2 HPSE EVA1C CKLF RAB34 RUNX1 RHOG C3 HNMT IFIT5 TWF2 FADD PRKD2 CORO1C SPI1 KANK2 MYO1G NR2C2AP FAM24B MRPL14 CDC42EP3 TIMP1 PARP4 DCAF15 MSN ESPN NECTIN4 IGF2BP2 SPINT1 BBC3 SHF GABRB2 MTCL3 RELB HMGA1 ANKRD13D PIP5KL1 SHC3 MAP1S NFE2L3 IFNAR2 FAXC CDC42EP5 ECE1 STING1 FYN CDCA4 CD74 LIPH BASP1 RCC1 PARP14 C1orf116 ST14 EPOP NGEF BMP1 RELT FARP1 DAPK2 PDZK1IP1 RPLP1 SMIM29 ITGB4 TMC6 CLDN7 SMIM3 FRMD5 MBOAT1 CHI3L2 CCDC88C EPHA10 CLEC5A SYTL1 HACD1 PCDHAC2 MAP2 TMPRSS4 MAD1L1 PAFAH1B3 LPCAT4 GPR84 CDC42EP1 SPECC1 PEA15 TACSTD2 LZTS2 FAM178B KCP MICAL2 ARPC5L RSPO4 BTG3 SH2D3A NIBAN2 PTP4A3 RPL39L MPZL2 PARP12 MDFIC IDS HPGDS TIMM29 ENDOD1 NPC1 S100A10 VASN UNC93B1 FOXQ1 SRCIN1 CYP1B1 UPP1 APOBR RIN1 CCL13 SH3BP1 FAM110A PTPRU TEC DLGAP4 P2RY6 GPR153 PLSCR3 IGSF9 CTSS JPT1 IL17RD RASGEF1B MYL12B PLEKHG5 PAPSS1 CFI SFXN3 LLGL1 SCD CLDN1 STRA6 PARP9 PERP KCTD17 STK17B OPTN MAP3K5 CLEC2B LEMD1 DPP4 HLA-DRA OSCAR RND3 UBE2E2 THEMIS2 FBXO6 NLGN2 GOLT1A NOD1 REN STAT5A CYBC1 DRAM1 TSPO ADAMTS14 CD47 SOWAHB TOP6BL RHBDF1 C4A C15orf62 FAM89B SBNO2 COXFA4L3 ALDH3B1 SHROOM4 ETNK2 MFSD2B CTSC MTMR11 HCFC1R1 STRADB CRYGN ACSL5 RBBP8 PCED1B NFKBIE SYNDIG1L BEAN1 GGCT PLCD1 BMAL1 CXCL17 GBP2 FXYD5 ST6GALNAC5 BAIAP3 ATIC SYT12 PHLDA3 SYNGR2 HLA-DQB1 PMAIP1 ANG FAS IGFBP6 ARHGAP23 ZYX TGFBR1 FLNA RABGGTB SERPING1 CD151 HLA-B PSMB8 PTK2B HLA-A CORO2A HROB KLF8 RAC2 CSF1 ITGB8 CSTB YWHAH PI4K2A GLMP CTF1 POU2F3 UBE2L6 NOX4 MFGE8 TRIM14 GALNT7 SH3BP2 TMEM41A TRIP10 ANXA2 PLXNA3 ADORA1 MUC20 CD58 KRT80 EBI3 RNF149 CLDN10 CLDN4 CTSH PNPLA6 IL15RA SPATS2L IL36RN RPL14 CNN3 FCHO1 ERBB3 PLEKHG4 TAX1BP3 LTBP3 SP110 KNTC1 EMP2 SDC3 SELPLG FIGNL1 PLPP2 ELF3 RTN2 PC NRP2 GJB3 QPCT FLII TNIP1 SPTBN2 C2CD4A IL4R EPHA4 PLEKHA6 BNC1 RAP2B AHNAK2 TMEM43 STAT1 HGS TAGLN2 UBXN1 MACC1 SLC34A2 UBE2I IL1RN MXRA8 LYNX1 ITGA2 TMT1B RCC2 FGF2 SIPA1L1 ANXA3 MEX3D PLRG1 PERM1 TGM2 GPX4 CDC25B STAM FN1 EEF1B2 PALM ETV7 PALM3 HFE PLEKHN1 HK3 NPC2 IL1RAP MFAP2 PROSER2 MEDAG PLAAT3 ACP5 CDH3 GOLGA7B WBP2 INPP4A ADCY7 MCM5 TNFRSF12A PLAG1 ARAP1 CLEC2D IL23A RTKN MAP4 GSN KRT19 PUSL1 RASGRF1 CARS2 APOL1 CTSA ZNF581 RARG CSF2 LPAR5 TNFRSF18 PON2 CMTM3 TRIM59 LGALS3 SLC17A5 BAIAP2 HSD3B7 DUSP6 SLCO4A1 GBP3 GRB7 TMEM98 GPX1 PDE5A NXN GPR161 TUSC3 TAF1D NCF4 FUOM GALE BATF3 CC2D1B MROH6 SHFL NRCAM RASSF5 NBEAL2 INSL3 LST1 INAVA SNAP25 CD276 CHAF1B RPS4X WTIP DOK2 DTX3L ALOX5AP SYN1 POLD1 SIPA1 PHYHIP P3H3 CD59 EMILIN2 CENPW S100A16 KCNS3 KLK10 TFAP2C MOV10 GIPC1 PKM C12orf76 TNFRSF10A ALOX5 ARHGAP10 CYSRT1 MYH14 BCAS4 SERPINA1 EVA1A INF2 SAMD4A CBR3 PDE9A IFI16 BBLN SNAPC2 SLC27A6 TGM1 ICAM5 TICAM1 TMEM79 CLEC4A PTPRF S100A1 FBXO2 ITGB2 CITED4 SERTAD2 IQGAP1 PPP1R13L BHLHE40 ITGAM RPL12 VASP RIPK2 ELMO3 CST6 CACNG4 HPN MUC1 MAPK13 GDF15 TMEM53 CYP2S1 GLS2 JAK3 LASP1 MAP3K6 FSTL3 EHD2 FANCD2 ASPHD1 HMGA2 DTX4 LSR CTTN RDH5 AHR DHRS3 CATSPER1 MGAT4B LYN CXCL16 PYCARD ST8SIA4 SLC22A4 LYST LGALS1 ACOT7 PDK3 APOL2 KLF16 CLIP3 STBD1 PRICKLE1 IFIT2 TNFRSF1B MBOAT2 HLA-DRB1 RXRG NUDT1 MNDA MAMLD1 STK38 CEP170B S100A3 MRC2 KCNN4 SP100 THOC5 SYTL5 TRNAU1AP DCSTAMP C2CD4B RYR1 CELF4 KRT15 PHF13 MVP YBX3 MST1R DOK7 STMN1 TPD52L1 RPL36 ARHGEF38 CDCP1 ADK SH3BGRL3 PLP2 ZFYVE19 RRAS AKNA INHBB NRIP1 ELF4 S1PR2 SLC17A9 RUBCN CDSN DNMT1 MAPKAPK3 CCNI2 SEMA4C ME3 PRSS23 SCNN1A TRIM21 RRP9 ZMYND15 GRHL3 RPS8 SDC4 BNIPL DUSP5 DVL1 DHDH TNFRSF1A LENG9 BRME1 REEP2 PPL VAMP8 CCNA1 PSMB9 CITED1 NFKB2 HLA-C CARD9 RPS9 ABTB2 ZSWIM4 SFI1 ZNF622 ETV4 ANXA1 C2orf81 PLCD3 IER5L COL8A2 SEL1L3 TAP1 HLA-F UNC5CL LCN2 ARL6IP5 SCN1B SLC25A37 EHBP1L1 PLS3 CARD11 EPHB3 NTAN1 BCL2L1 DSC2 ARF6 TGFA STAC EMP3 ZNF217 RASD2 TUBA1A TCIRG1 NPTXR CLIC1 ITGA3 PABPC1 CTSD PRSS22 DBNDD1 FMNL1 WNT10A FHL3 PDLIM7 CLTA VAT1 ARRDC1 ATP1B3 IRF5 ARHGEF2 LAD1 TMEM117 GFUS RAB32 RNF183 VARS1 ICAM4 FTH1 FAM20C PTPRE SPHK1 S100A11 EPS8 PDLIM4 RNF144A CENPH FADS3 ABR NAB2 SRGAP2 PLEKHA4 VGLL1 OSMR LRG1 EPHX3 HAPLN3 PHF19 SLC1A5 SGMS1 PLEKHF1 CHEK2 B2M DONSON CAMK2N1 DST PHLDA2 TMCC3 TBC1D2 C19orf33 PHLDB2 ATP6V1B2 PABPC4 ANXA11 CDT1 CD164L2 TMPRSS6 CLU TOMM34 S100A6 DDB2 S100A5 ARRDC2 ICAM1 DOCK9 FHOD1 VWA5A MCUB MAP7D1 FAM20A ETHE1 B4GALT5 C1orf54 TUBA4A TMC8 PLAAT4 PAQR6 RMI2 HCN4 TMEM184A LCMT1 CDC42BPG LY6E NBL1 PLXNB2 TMEM92 FAM111B RPS2 KCNQ3 CTXN1 SNX8 BID TTL NABP1 SLC35F2 PLAUR DBNDD2 PAM BEND6 TMSB10 B3GNT3 R3HDM4 MICALL2 MDK LAMB3 ZDHHC16 MET CCND3 PPP1R1B AMOT LAGE3 PSTPIP2 TRIM47 PKP2 TUBB3

Column: jcav11p6122s11.xlsx-Pearson_CC-user_list4
Caption: Supplementary table 10  Click here for additional data file
Genes (667): BEND6 PC SHROOM4 CCNA1 HLA-DRA DUSP4 ADORA1 TMC8 HLA-DQB1 PEA15 FRMD5 FNDC11 TMEM117 TRABD2A CAPN12 NOD2 PLCD1 RPS2 GLS2 TUBA1A RBBP8 RPS9 AKIRIN2 CARD11 TYROBP VASN IL17RD ICAM5 P2RY6 HLA-DMA SYTL1 SMIM29 RTN2 TUBA4A NPC1 ARRDC2 SFN TNFRSF12A APOBR GIPC1 ABTB2 ACOT7 CDCP1 KLK10 HLA-B TMEM53 SYNGR3 HPGDS KCNQ3 SIPA1 RELB RPL39L ICAM1 FXYD5 BCL2L1 ALOX5AP AHR PDZK1IP1 SRGAP2 LGALS1 NECTIN4 ANXA2 CLEC7A CD74 HCFC1R1 HPSE TACSTD2 ARPC5L LAMB3 PSTPIP2 ETV7 IL23A RABGGTA DOK2 THEMIS2 IRF5 SYT12 SFXN3 SP110 LCMT1 PKM MILR1 SPINT1 NCF2 SLC35F2 TMPRSS4 BHLHE40 PARP12 ELF3 PNPLA6 LRG1 CELF4 PLK3 ANG CKLF GALNT7 PFDN2 TMT1B CLDN7 CCL13 GPX4 CLEC4A UNC5CL RPLP1 CTSS TPD52L1 PROSER2 MYL12B TMPRSS6 NPTXR AIF1 MEDAG SYN1 HLA-DPB1 CLU GFUS WTIP S100A10 IGSF9 RASD2 S100A11 CIITA THOC5 HSH2D SULF2 APOL1 FOXQ1 CDC42EP5 NRIP1 PPL PDLIM4 HCK COL8A1 KRT80 IFI16 HLA-C VARS1 PLEKHF1 ARRB2 CHEK2 GDF15 CEP170B GABRB2 C2orf81 ANXA11 TREM2 CD300LF PHYHIP ENDOD1 TBC1D2 CD276 PALM RASGRF1 B3GALT4 RIN1 CREB5 IQGAP3 INAVA RPS8 PDLIM7 SULT2B1 RNASE2 MVP SH2D3A DSC2 SNAPC2 LPCAT4 SCN1B ITGA2 PCDHAC2 TRIM14 FAM110A PAFAH1B3 SLCO4A1 IFIT5 IGFBP6 PSMB9 SERPINA1 FUOM ACSL5 TAP1 TMEM98 HLA-DPA1 ITGB4 MAP2 STAC PSMB8 GLMP CYP1B1 PTPRE SH3BGRL3 MSN KCNS3 FAM178B TRIM47 CD164L2 LST1 DST STING1 LSR PDE5A TUBB6 CDH3 RYR1 ISYNA1 NIBAN2 LENG9 KRT19 PON2 CMTM3 YBX3 FAXC SHFL FLNA LYN CD86 MFSD2B RMI2 RPL36 SLC17A9 HCN4 HMGA1 P3H3 R3HDM4 RPL14 RHOG RASGEF1B FAS FAM89B RDH5 ALDH3B1 S100A6 NFE2L3 SCARA3 TIPE2 KRT15 SCEL NFKBIE CLIP3 SLC26A7 ERBB3 BMAL1 DTX4 IL15RA RPS4X SLC25A37 PHLDB2 PTP4A3 GPR161 UBE2L6 BASP1 TMSB10 S100A3 BTG3 ETNK2 SDK1 CDC42EP3 TIMP1 TNIP1 MAP4 EMP3 ZFYVE19 INF2 MICAL2 GBP2 TNFRSF10A OCIAD2 KCP CYBC1 REEP2 MAPKAPK3 CSF1R UNC93B1 BLVRA SLC22A4 RNF144A TMEM79 VAMP8 PAQR6 FLII PPP1R1B TWF2 FNDC4 NR2C2AP PYCARD CSF2RA CCM2 TBXAS1 S100A1 PHF19 FCHO1 CATSPER1 CAVIN1 TOMM34 CD151 GRB7 HYAL2 BBC3 LYNX1 C1orf54 ITGAM STAT1 CD58 LAD1 BEAN1 PARP9 PIP5KL1 KCNN4 RAP2B CITED4 ZYX LGALS3 C3 GALE CLTA NBEAL2 CYP2S1 WNT10A MICALL2 CSF2 PDE9A SUSD4 RNF183 OPTN NACAD HFE FYN ADCY7 PRSS22 PLCD3 FHL3 CSTB EEF1B2 ITGB2 RARG ALOX5 QPCT SEL1L3 PLP2 RAB32 TAF1D HPN HSD3B7 GGCT GSTO1 TGM2 PRKD2 UPP1 CD63 PLEKHA6 MDK HAVCR2 TMEM51 CLDN4 HAPLN3 AKNA ST8SIA4 MBOAT2 HLA-DRB1 ARHGAP23 RAET1G TAGLN2 MXRA8 EPOP NBL1 LIPH PPP1R13L JAK3 SPTBN2 B3GNT3 TP53I3 MGAT4B RELT MAP1S CDC42EP1 YWHAH ZMYND15 CTSA CORO2A NAB2 MET TGIF1 SDC3 PLAAT4 PTPRU CC2D1B LGALS9 FSTL3 SYNGR2 HACD1 CTXN1 FBXO2 SLC27A6 NGEF ASPHD1 RRAS LLGL1 ZNF581 RAB34 CBR3 VWA5A SLC1A5 LYST HNMT TNFRSF1B PCED1B TMEM176B KCTD17 INHBB CDSN UBE2I DOK7 IFNAR2 REXO2 ST6GALNAC5 C2CD4A EPHX3 COXFA4L3 MICB ACP5 RIPK2 SIGLEC9 EHD2 HLA-A PUSL1 MUC1 QSOX1 RRP9 PLSCR3 SDC4 PLEKHA4 CCR1 JPT1 TOP6BL RAC2 MYH14 C1orf162 SPI1 BAX MAP3K6 MROH6 AMOT LDLR RUNX1 LPAR5 LAGE3 EPHA10 CACNG4 ST14 TMC6 BAIAP3 ZNF217 CLDN10 PERP PLAUR GPX1 SCD BNC1 GPR84 ARAP1 PPP1R18 TMEM92 APOL2 TMEM184A PHLDA3 CNN3 TAX1BP3 CXCL16 MAP7D1 PRICKLE1 NTAN1 GOLT1A PTPRF B2M EBI3 PROS1 MPZL2 ARHGAP10 CTSD KNTC1 ACTN1 CTTN CENPW FN1 GPR153 KLF16 DCSTAMP ARSJ LMNA PLXDC2 BCL3 GJB3 DDB2 HROB DUSP6 MACC1 CLDN1 RSPO4 GBP3 CST6 UBE2E2 C19orf33 RTKN ATIC CFB NRCAM PSMB10 GRHL3 PLPP2 STAT4 STRA6 MED15 HRH1 SHF IMPDH1 DLGAP4 FADS3 MGAT3 BATF3 RAB27A FMNL1 SPECC1 DAPK2 TNFRSF18 MRC2 SMIM3 NUDT1 TMEM41A FGF2 MST1R FAM20A FTH1 TUSC3 DBNDD1 LY96 CTSH CDH11 LEMD1 OSMR MAD1L1 PAM SLC34A2 CD33 ANXA1 SRM IL1RAP GSN MAP3K5 ETHE1 PLAAT3 DUSP5 TCIRG1 DUSP23 BCAS4 IL1RN CAPG EHBP1L1 IER5L EPHB3 RPL12 MCUB SNX8 INSL3 DHRS3 NOD1 KLK7 TFAP2C CDC42BPG NPC2 DBNDD2 GOLGA7B CCDC88C ECE1 MRPL14 ARPC1B SPATS2L VASP PPP1R14B STBD1 CYSRT1 AHNAK2 DVL1 SH3BP2 SCNN1A LY6E PFN1 NCF4 CLEC2B CNIH4 BID FAM20C NFKB2 S100A16 SOX4 POU2F3 CLEC5A NXN TNFRSF1A CTSC FCGR2A MYL12A KCNK6 EMP2 OSCAR GNAI2 CAMK2N1 ETV4 CFI PAPSS1 LASP1 MSMO1 MAD2L2 ABR SELPLG NABP1 ITGB8 S1PR2 C1orf116 TUBB3 TMEM43 NOX4 RCC2 APOL4 CDC25B SERPING1 ADAMTS14 SH3BP1 TGM1 RNF181 LY86 MFGE8 FAM43A PLEKHN1 IL4R MTMR11 PHLDA2 IDS BBLN YPEL4 DHDH CXCL17 PERM1 HLA-F PMAIP1 MNDA EVA1C SYTL5 EVA1A PI4K2A PARP14 S100A5 GNA15 IGSF6 COL8A2 ITGA3 ATP1B3 CARD9 B4GALT5 ALOX15B DPP4 DRAM1 SPHK1 CLIC1 MAMLD1 ELF4 PTPRO MYO1G
